Paper: PMC2847721
Gene lists read by software from the paper's tables and supplementary files (Rummagene). Names were converted to human gene symbols, whatever the organism studied; row order is not kept.

Column: gb-2010-11-1-r9.nxml--Symbol
Caption: the geometric mean of three or more stable reference genes is suitable for normalization [**1**]  Primers sequences for GeNormACTBHPRT1YWHAZGNB2L1B2MGAPDH
Genes (6): YWHAZ, ACTB, HPRT1, GAPDH, RACK1, B2M
